Paper: PMC8470060
Source: Rummagene, which extracts columns of genes from supplementary tables. Genes are given as human symbols even where the study used another organism, and not in the table's order.

Column: animals-11-02506.nxml--Gene_Name
Caption: the enrichment quantity of the 429 newly identified proteins in milk sEVs (top 50) (**Table 2**)  Top 50 newly identified proteins in milk sEVs from late-stage lactating cowsCow 2ALBCSN3AOX2CSN1S2HSPA1BPCDHGA3PRXL2BNUCB2RAB27BJCHAINCOLEC12PYCR3ADGRF1CYB5R1GPAT4SELENOFATP9AMINDY1NAXDITIH2PLPBPPSAPAPODTSPAN6TBCBHEBP2PFDN5RAB3GAP1SLC7A5ITGB1BP1DENRSQSTM1UBE4APLPP1TC2NIFNGR2CD320PPP3R1PMVKGSTM4DTD1TRIOBPDOHHPCNX1PIK3AP1IRF3DGKDLACTB2UBA6NECTIN4
Genes (48): JCHAIN CSN3 SQSTM1 NAXD ITIH2 CD320 ATP9A DENR DTD1 IFNGR2 TBCB ALB UBE4A HSPA1B PLPBP TRIOBP DOHH NECTIN4 HEBP2 SELENOF DGKD GSTM4 TSPAN6 ITGB1BP1 LACTB2 CYB5R1 PRXL2B PMVK PLPP1 GPAT4 UBA6 IRF3 NUCB2 PCNX1 SLC7A5 PYCR3 APOD ADGRF1 TC2N MINDY1 PFDN5 COLEC12 RAB3GAP1 PIK3AP1 PPP3R1 RAB27B PCDHGA3 PSAP
